Source: Rummagene, which extracts columns of genes from supplementary tables. Genes are given as human symbols even where the study used another organism, and not in the table's order.

Genes (11): AURKB, CDK4, KCNN4, MKX, NBPF8, NOG, P2RY6, RARRES1, SLC25A43, STEAP1, TSKU
Column: Table1.XLSX-S1-Unnamed_0; Table1.XLSX-S5-id
Caption: Click here for additional data file

Genes (19): ATP7A, ATP7B, CDKN2A, DBT, DLAT, DLD, DLST, FDX1, GCSH, GLS, LIAS, LIPT1, LIPT2, MTF1, NFE2L2, NLRP3, PDHA1, PDHB, SLC31A1
Column: Table1.XLSX-S2-Gene
Caption: Click here for additional data file

Genes (17): ATP7A, ATP7B, CDKN2A, DBT, DLAT, DLD, DLST, FDX1, GLS, LIAS, LIPT1, MTF1, NFE2L2, NLRP3, PDHA1, PDHB, SLC31A1
Column: Table1.XLSX-S4-id
Caption: Click here for additional data file

Paper: PMC10014798
